Paper: PMC8910036
Source: Rummagene, which extracts columns of genes from supplementary tables. Genes are given as human symbols even where the study used another organism, and not in the table's order.

Column: ijerph-19-02746.nxml--Unnamed_0
Caption: the field of active ageing as identified above through the literature, are summarized in **Table 1**  Challenges and possible solutions regarding policy making in the field of active ageingC1C2C3C4C5C6C7
Genes (6): C3 C7 C2 C6 C4A C5
